Source: Rummagene, which extracts columns of genes from supplementary tables. Genes are given as human symbols even where the study used another organism, and not in the table's order.

Genes (6): CCL5, CXCL10, CXCL11, CXCL5, CXCL9, IL6
Column: ijms-27-01240.nxml-Table_2-Molecule; ijms-27-01240.nxml-Table_3-Unnamed_0

Genes (8): CCL2, CCL3, CCL5, CXCL10, CXCL11, CXCL5, CXCL9, IL6
Column: ijms-27-01240.nxml-Table_6-Molecule

Paper: PMC12898666
